Paper: PMC12036486
Source: Rummagene, which extracts columns of genes from supplementary tables. Genes are given as human symbols even where the study used another organism, and not in the table's order.

Column: KVIR_16_2486990.nxml-Table_2-Gene
Genes (11): IFNAR2, CASP7, RIPK2, TLR8, IFIH1, DHX58, TAP1, SOCS3, JAK2, IRF7, TRIM25
